Paper: PMC2567087
Gene lists read by software from the paper's tables and supplementary files (Rummagene). Names were converted to human gene symbols, whatever the organism studied; row order is not kept.

Column: 6604651a.nxml--Unnamed_1
Caption: with five normal brain libraries revealed S100A10 as the most upregulated gene (125.5 tags; **Table 3**)  Most highly expressed genes associated with ependymomaS100A10TAGLN2ATP1A2H3F3ACSRP1PRDX6S100A6CHI3L1MCL1CCT3C1orf192SLC39A1FMO3FCGR2AANGPTL1S100A4FMODLMOD1C1orf54DISP1
Genes (20): CCT3, S100A4, LMOD1, FMOD, PRDX6, S100A6, DISP1, H3-3A, ATP1A2, CHI3L1, ANGPTL1, FCGR2A, C1orf54, SLC39A1, MCL1, S100A10, CSRP1, CFAP126, FMO3, TAGLN2
